Paper: PMC8919059 (part 2 of 2)
Source: Rummagene, which extracts columns of genes from supplementary tables. Genes are given as human symbols even where the study used another organism, and not in the table's order.

Column: DataSheet_6.xlsx-point-Name; DataSheet_6.xlsx-edge-Target
Caption: Click here for additional data file
Genes (284): A4GNT, ACTC1, ACTL8, ACTN3, ADAMTS19, ADCY2, ADH7, ADRA2C, ADRB3, AFF2, AJAP1, ALDOB, ALOX15B, ALPG, ANKRD29, APOBEC2, AQP1, AQP2, ARHGAP36, ARL14, ATOH8, ATP2B2, B3GNT6, BEND4, BHMT, BPIFB1, C11orf86, C16orf89, C4BPA, C6orf15, CALB1, CALCA, CAMK2B, CAPN6, CASP14, CBR1, CDH16, CDH8, CDKN2A, CEACAM8, CHAD, CHRNB2, CLDN2, CLDN8, CLVS2, CNIH2, CNTNAP2, COL25A1, CPLX2, CPM, CREB3L3, CT45A10, CTCFL, CTNNA2, CTSE, CYP2A6, CYP2A7, CYP2W1, DCAF4L2, DDIT4L, DGKB, DHRS2, DIO3, DLGAP2, DLK1, DLX1, DLX3, DUOX2, EBF3, ECM1, EIF4E1B, EMX2, EPCIP, EPHA5, EPHA8, EREG, EYA1, FABP7, FAM9C, FAXDC2, FGF19, FGF9, FOXE1, FOXN4, G6PC1, GADL1, GC, GDF6, GDPD2, GFRA3, GJB1, GNG4, GP2, GPR26, GRIA2, GRIA4, GRIK5, GRIN2A, GRM1, HAND1, HCN1, HEPHL1, HLA-G, HMGCS2, HOPX, HOXB8, HOXD13, HRH3, HSD17B6, HTR3B, IGDCC3, IGF2, IGFL2, IL1A, IL33R, IL36G, INHA, ITPKA, KCNK17, KCNQ2, KIR2DL1, KIR3DL2, KLB, KLK13, KRT20, KRTDAP, LCT, LEP, LHX1, LIN28B, LMTK1, LRRC38, LY6G6C, MAGEE2, MAPK4, MEPE, MMP1, MMP13, MS4A15, MUCL3, MYBPH, MYBPHL, MYOC, MYOZ1, NAPSA, NCAM1, NEUROD4, NGB, NKAIN2, NKD1, NKX2-8, NOL4, NOTO, NPAS3, NPSR1, NPY, NPY1R, NRCAM, NTRK2, ODC1, OGDHL, OGN, OIT3, OLAH, OLFM4, OPCML, OXGR1, P2RY4, PADI2, PAEP, PAX2, PAX7, PCDHGA8, PCSK2, PDZRN4, PEX5L, PGC, PHOX2B, PI3, PLA2G12B, PLA2G2F, PLAAT5, PLP1, PNMA5, PNPLA5, PPEF1, PPM1E, PRH2, PRSS33, PSG1, PSG11, PSG4, PSORS1C2, PTGER3, RAB39A, RAB3B, RAB3C, RAX, RBFOX1, RBFOX3, RERGL, RFX6, RIMKLA, RIMS2, RND1, RNF182, S100A5, SCGN, SCN3A, SCNN1B, SCNN1G, SERPINB7, SERPINE2, SEZ6, SFTPA1, SFTPA2, SFTPB, SFTPD, SH3GL2, SHISA6, SLC10A2, SLC13A5, SLC14A2, SLC16A12, SLC16A4, SLC18A3, SLC26A4, SLC26A9, SLC3A1, SLC46A2, SLC5A2, SLC5A5, SLC6A2, SLC7A14, SLC7A3, SLCO1B1, SOST, SOX1, SPAG11B, SPINK4, SPMIP5, SPRR2A, SPRR2D, SPRR2F, SPRR2G, ST18, ST8SIA3, STMN2, STXBP5L, SV2B, SVOP, SYNPR, SYT4, SYT6, TAC1, TAC4, TAF1L, TDRD12, TFAP2B, TM4SF20, TMED6, TMEM178B, TMEM252, TMPRSS11D, TMPRSS6, TRHDE, TRIM17, TRIM67, TRIM71, TUBA3E, UGT1A8, UGT2A1, UGT2A3, UNC13C, UNC5D, VSIG1, VSIG2, VSX2, WFDC5, WNT16, ZBTB16, ZCCHC12, ZNF385B, ZNF713

Column: DataSheet_5.xlsx-DEG-Unnamed_0; DataSheet_5.xlsx-DEG-ID
Caption: Click here for additional data file
Genes (647): A2ML1, A4GNT, ACTC1, ACTL6B, ACTL8, ACTN3, ADAM23, ADAMTS19, ADCY2, ADCY8, ADGRG7, ADH7, ADRA2C, ADRB3, AFF2, AFP, AJAP1, ALB, ALDH1A1, ALDOB, ALOX15B, ALPG, ALX4, AMBP, ANKRD29, ANO3, AP3B2, APOA1, APOBEC2, APOC3, APOH, AQP1, AQP2, AREG, ARHGAP36, ARHGDIG, ARL14, ART3, ASB11, ASCL1, ASIC2, ASPG, ASTN1, ASXL3, ATOH8, ATP12A, ATP1A3, ATP2B2, ATP4A, AZU1, B3GNT6, BCAN, BEND4, BEX1, BHMT, BMP7, BMX, BPIFB1, BPIFB4, BRDT, C10orf71, C11orf86, C16orf89, C1QL1, C1QL2, C1QTNF9B, C4BPA, C6orf15, C6orf58, C8A, CA6, CABP7, CACNA1B, CADPS, CALB1, CALCA, CALML3, CALML5, CAMK2B, CAMK2N2, CAMP, CAPN6, CASP14, CASR, CBR1, CCDC154, CCDC190, CCKBR, CDC20B, CDH15, CDH16, CDH8, CDK5R2, CDKN2A, CEACAM7, CEACAM8, CEL, CELF3, CGB5, CHAD, CHAT, CHD5, CHGA, CHIA, CHRDL2, CHRM2, CHRM4, CHRNA9, CHRNB2, CITED1, CLC, CLCA1, CLCA4, CLDN2, CLDN8, CLEC2A, CLEC2L, CLTRN, CLVS2, CNIH2, CNMD, CNTFR, CNTNAP2, COL25A1, COL9A3, CPB1, CPB2, CPLX2, CPM, CPN1, CPN2, CRB1, CREB3L3, CRISP3, CST1, CST2, CST4, CST5, CT45A1, CT45A10, CTAG2, CTCFL, CTNNA2, CTSE, CWH43, CXCL14, CYP11A1, CYP2A6, CYP2A7, CYP2C9, CYP2W1, CYP4F22, CYS1, DAPL1, DCAF4L2, DDIT4L, DEFA5, DEUP1, DGKB, DHRS2, DIO3, DKK4, DLGAP2, DLGAP3, DLK1, DLX1, DLX3, DMRTC2, DNAH11, DPYSL5, DRD2, DRGX, DRP2, DUOX2, EBF3, ECM1, EIF4E1B, ELANE, ELAVL3, EMX2, EPCIP, EPHA5, EPHA8, EPHX1, EREG, ETNPPL, EYA1, EYA2, FABP1, FABP7, FAM9C, FAXDC2, FBXO43, FER1L5, FFAR2, FGF19, FGF5, FGF9, FLG, FMR1NB, FOXD1, FOXD3, FOXE1, FOXG1, FOXI1, FOXL2, FOXN4, FXYD4, G6PC1, GABRQ, GADL1, GAL, GALNTL6, GBP6, GC, GCG, GDF6, GDPD2, GFRA3, GJB1, GKN2, GLYATL2, GNG4, GNRH2, GP2, GPR26, GRIA2, GRIA4, GRIK1, GRIK3, GRIK5, GRIN2A, GRM1, GRP, GSTA1, GSTA2, GUCY2C, HAND1, HAPLN1, HCN1, HEPACAM2, HEPHL1, HHATL, HLA-G, HMGCS2, HMSD, HOPX, HOXB8, HOXD1, HOXD11, HOXD13, HPX, HRG, HRH3, HSD17B6, HTR1B, HTR3B, IFITM5, IFNE, IGDCC3, IGF2, IGFL1, IGFL2, IL17REL, IL19, IL1A, IL33R, IL36G, IL37, ILDR2, INA, INHA, INSC, INSL6, INSM1, IRS4, IRX4, ITLN1, ITPKA, KCNA1, KCNB2, KCNH1, KCNH6, KCNH7, KCNJ3, KCNK17, KCNK9, KCNQ2, KHDC1L, KIF1A, KIR2DL1, KIR3DL2, KLB, KLK1, KLK13, KLK14, KLK5, KRT13, KRT14, KRT15, KRT20, KRT24, KRT4, KRT40, KRT5, KRT78, KRTDAP, LAIR2, LBP, LCN15, LCT, LDHAL6A, LEP, LHX1, LHX2, LHX8, LIN28B, LIPF, LIPK, LMTK1, LRFN2, LRP4, LRRC38, LY6G6C, LYZ, MAGEA11, MAGEA9, MAGEB16, MAGEB17, MAGEE2, MAPK4, MCOLN3, MEPE, MGAT5B, MMP1, MMP13, MMP7, MOV10L1, MS4A15, MSLN, MSMB, MT3, MUC12, MUCL3, MYBPH, MYBPHL, MYH1, MYH7, MYO3A, MYOC, MYOZ1, MYRFL, NAPSA, NCAM1, NECAB2, NEFH, NEURL1, NEUROD1, NEUROD4, NGB, NKAIN2, NKAIN3, NKD1, NKX2-8, NLRP11, NLRP5, NMRK2, NOL4, NOTO, NOTUM, NPAS3, NPPA, NPSR1, NPTX2, NPY, NPY1R, NRCAM, NRXN1, NSG2, NT5C1A, NTRK2, NTS, NXF3, NXPH1, OBP2A, ODC1, OGDHL, OGN, OIT3, OLAH, OLFM4, OPCML, OPRD1, OR51E2, OXGR1, P2RY4, PADI2, PAEP, PAGE2B, PAGE5, PAH, PAPPA2, PAX2, PAX7, PAX9, PCDH8, PCDHGA8, PCSK2, PDZRN4, PEBP4, PEX5L, PGC, PHF21B, PHOX2B, PHYHIPL, PI3, PIWIL2, PLA2G10, PLA2G12B, PLA2G1B, PLA2G2A, PLA2G2F, PLA2G3, PLAAT2, PLAAT5, PLEKHD1, PLP1, PNMA5, PNPLA5, POU2AF2, PPEF1, PPM1E, PRB1, PRB3, PRB4, PRG4, PRH2, PRLHR, PRODH2, PROKR1, PRR4, PRSS33, PRSS56, PSAPL1, PSG1, PSG11, PSG3, PSG4, PSG5, PSORS1C2, PTGER3, PTH2R, PTN, PVALB, RAB39A, RAB3B, RAB3C, RAET1L, RAX, RBFOX1, RBFOX3, REG1A, RERGL, RFX6, RIMKLA, RIMS2, RND1, RNF182, RNF186, RPRM, RSPO3, RTL1, RUNDC3A, S100A5, S100A7, S100A7A, S1PR5, SALL3, SCG3, SCGB1A1, SCGB3A1, SCGB3A2, SCGN, SCN3A, SCNN1B, SCNN1G, SCTR, SERPINA10, SERPINA3, SERPINA6, SERPINB11, SERPINB7, SERPINC1, SERPINE2, SEZ6, SFTPA1, SFTPA2, SFTPB, SFTPD, SH3GL2, SHISA2, SHISA6, SIM1, SLC10A2, SLC13A5, SLC14A2, SLC16A11, SLC16A12, SLC16A4, SLC16A6, SLC17A7, SLC18A3, SLC22A31, SLC26A4, SLC26A9, SLC2A2, SLC3A1, SLC46A2, SLC51B, SLC5A2, SLC5A5, SLC6A2, SLC6A3, SLC7A14, SLC7A3, SLC8A2, SLCO1B1, SLITRK3, SLPI, SNAP25, SNAP91, SNX31, SOHLH1, SOST, SOX1, SOX11, SOX2, SP8, SP9, SPAG11A, SPAG11B, SPATA21, SPIC, SPINK13, SPINK4, SPINK5, SPMIP5, SPP2, SPRR2A, SPRR2D, SPRR2E, SPRR2F, SPRR2G, SRRM4, SSX5, ST18, ST8SIA3, ST8SIA5, STAC2, STEAP1B, STMN2, STXBP5L, SUSD2, SV2A, SV2B, SVOP, SYNPR, SYT4, SYT5, SYT6, TAC1, TAC3, TAC4, TAF1L, TAF7L, TAGLN3, TBXT, TCEAL2, TCERG1L, TDRD12, TEX15, TFAP2B, TFAP2D, THBS4, TINAG, TKTL1, TLCD3B, TM4SF20, TMC2, TMED6, TMEM145, TMEM151B, TMEM178B, TMEM179, TMEM229A, TMEM252, TMPRSS11D, TMPRSS6, TNMD, TPH1, TREH, TRHDE, TRIM17, TRIM48, TRIM67, TRIM71, TRPM5, TRPM6, TUBA3E, UGT1A7, UGT1A8, UGT2A1, UGT2A3, UGT2B11, UGT2B15, UGT3A1, UNC13C, UNC5D, UNC79, UNC80, VCX, VCX3A, VGLL2, VSIG1, VSIG2, VSX2, VWA5B2, WFDC12, WFDC5, WIF1, WNK2, WNT16, XAGE2, XAGE3, XKR7, ZACN, ZBTB16, ZBTB8B, ZCCHC12, ZDHHC22, ZIC5, ZNF385B, ZNF488, ZNF713, ZNF804A, ZP2, ZPBP2

Column: DataSheet_4.xlsx-Supplementary_material_3-Hugo_Symbol
Caption: Click here for additional data file
Genes (283): A2ML1, ABCA2, ABCA6, ABCC5, ACSL6, ACSM2B, ADAMTS15, ADGRA3, ADGRB1, ADGRG6, ADGRG7, ADGRL3, AEBP1, AGXT2, ALMS1, ALS2, AMPH, ANKRD17, ANO1, AOPEP, ARHGAP21, ARHGAP29, ARHGAP32, ARHGEF12, ARID1B, ASIC4, ASPM, ASTN1, ASXL3, ATG2A, ATP13A5, ATP7A, BCAN, BLTP2, BLTP3A, BRSK1, BSN, C6orf118, CACNA1S, CAD, CAND1, CAPN11, CCDC171, CCDC80, CCNB3, CD6, CDH6, CDKN2A, CENPF, CEP152, CFAP251, CFAP47, CFAP91, CHD6, CHD7, CHRNA1, CLTC, COL11A1, COL4A3, COL4A4, COL5A2, COL6A3, COPA, CPSF1, CPXM2, CYP11B1, CYP11B2, CYP4F2, DCLK1, DCLRE1A, DDX60L, DGKI, DHX9, DLC1, DNAH11, DNAJC10, DST, EGFR, EIF3B, ENTHD1, EPG5, EPRS1, FAM135B, FAM171B, FANCM, FBN3, FCRL5, FERD3L, FHL5, FMO1, FRAS1, GABRA1, GABRG1, GABRG2, GARIN4, GFRAL, GJA8, GNAS, GOLGA3, GPRASP1, GRIN2A, GRM6, GUCY1A1, HCN1, HDAC4, HEPH, HHIPL2, HIVEP2, HIVEP3, HOXD3, HSPA12A, HTATSF1, IL18R1, IL33R, IMPG1, INSR, IRX2, KANSL1, KCNG1, KCNJ3, KCNK9, KCTD8, KDM6A, KIF17, KIF19, KLHL38, KNDC1, KPRP, LAMA5, LARP4B, LCOR, LGR6, LILRA1, LRFN5, LRRC66, LRRC7, LRRIQ3, LRRN2, LRRTM1, LRTM2, LYST, MACF1, MAN2A1, MBD5, MCF2L2, MDC1, MGAT5B, MICAL3, MKI67, MMP2, MMRN1, MROH2B, MTOR, MTR, MUC17, MYEF2, MYH1, MYLK2, MYO3A, MYO5B, MYO7B, NAV2, NCOA3, NCSTN, NFATC3, NHS, NHSL3, NIPBL, NLRP5, NOTCH4, NOVA1, NRAP, NRG3, NSD1, NXF3, OBSL1, OCA2, OPLAH, OR10J1, OR10Q1, OR10R2, OR11L1, OR2D2, OR2T4, OR4D5, OR4N2, OR51D1, OR5K3, OR6K3, OR8G5, OR9G1, OTOA, PALD1, PAMR1, PASD1, PCDH10, PCDH15, PCDHB8, PCLO, PDE3A, PDE4DIP, PDHA2, PHF14, PHIP, PHLDB2, PIK3AP1, PLA2R1, PLEKHM3, POP1, POU6F2, PRAMEF15, PRAMEF4, PREX1, PRKDC, PRSS55, PSG11, PTCH1, PZP, QTMAN, RAPGEF2, RB1, REG1B, RFX4, RGPD3, RHBDF2, RPGRIP1, SALL1, SALL3, SAMD9, SBF1, SCN4A, SCN8A, SELE, SERPINB12, SETX, SIGLEC1, SIGLEC10, SIPA1L3, SLC17A3, SLC7A13, SLCO5A1, SLITRK1, SMARCA4, SOX6, SPAM1, SPEG, SPEN, SPTA1, SYCP2, SYMPK, SYNE2, TASOR2, TDRD1, TEX15, TGFBR3, TNR, TNXB, TP53, TRPM1, TRPV6, TTK, UBAP2L, UBR5, UGGT2, UNC13C, UNC5D, VANGL2, VCAM1, VIRMA, WRN, XIRP2, XYLT1, ZAN, ZNF107, ZNF33A, ZNF462, ZNF496, ZNF648, ZNF658, ZNF667, ZNF862, ZPLD1, ZSCAN10
